Paper: PMC11696796
Gene lists read by software from the paper's tables and supplementary files (Rummagene). Names were converted to human gene symbols, whatever the organism studied; row order is not kept.

Column: v1.xml-TABLE_1-Unnamed_0
Genes (8): VEGFA UCHL1 CNP TH MBP GDNF ENO4 BDNF
